Gene lists read by software from the paper's tables and supplementary files (Rummagene). Names were converted to human gene symbols, whatever the organism studied; row order is not kept.

Genes (72): ABHD5, ARID5B, ATF3, BAX, BMP6, BTG3, CALCRL, CCL22, CCL8, CCR7, CD200, CD55, CD83, CDKN1C, CELF1, CLIC2, COL4A2, CPA3, DEFA1, DMD, DUSP10, FABP4, FCER1A, FSCN1, FZD2, GAB2, GADD45A, GADD45B, GEM, GNA12, GNS, HAS1, HDC, HIVEP1, IDO1, IL15, IL24, JCHAIN, KLHDC3, LAD1, LAMP3, MAP3K11, MET, MMP7, MNDA, NFKB2, NOTCH3, NR1H3, NR4A1, NR4A2, NR4A3, PALLD, PDE4A, PIM2, PLD3, PLPP3, RAB11B, RAB9A, RAMP1, RGS2, SAXO6, SBNO2, SDS, SLC30A1, SOCS2, SPI1, STK38, TBC1D4, THBS1, UBD, VAT1, VNN1
Column: pone.0073981.s005.doc-0-Gene_symbol
Caption: adhesion to and migration through an endothelial monolayer is shown in Tables S1 and **S2**  List of monocyte genes downregulated following transendothelial migration.(DOC)  Click here for additional data file

Genes (79): ADM, ADORA2B, ANKRD12, ARF6, BHLHE40, BNIP3, BNIP3L, CD180, CD300A, CHSY1, DARS1, DDX21, DEGS1, ENO1, ENO2, F3, FBP1, G0S2, GBE1, GPI, HIP1, HRAS, HSPA6, HSPE1, IL1RAP, IL1RN, INSIG2, JUN, KDM3A, KLF10, LILRA2, LIPA, MAFF, MAP3K8, MIF, MYOF, NDRG1, NLRP3, NT5E, NUP58, OLIG2, P4HA1, PAM, PDK1, PDK3, PER2, PFKP, PGAM1, PGK1, PGM1, PIK3CB, PKD2, PLIN2, PLOD2, PRDX4, PTGS2, RBPJ, RNMT, SAP30, SEC24A, SLC25A36, SLC2A3, SPP1, SQLE, SRSF9, STK10, TCERG1, TPI1, TXNIP, UBE2J1, UPP1, VDAC1, VEGFA, VLDLR, WSB1, XPNPEP1, ZNF160, ZNF263, ZNF84
Column: pone.0073981.s004.doc-0-Gene_symbol
Caption: differential expression after adhesion to and migration through an endothelial monolayer is shown in **Tables S1**  List of monocyte genes upregulated following transendothelial migration.(DOC)  Click here for additional data file

Paper: PMC3776808
